Paper: PMC9586406
Gene lists read by software from the paper's tables and supplementary files (Rummagene). Names were converted to human gene symbols, whatever the organism studied; row order is not kept.

Column: pone.0276460.s003.csv--V1
Caption: **S2 Table**  The list of differentially expressed genes across neutrophil subsets from COVID-19 patients and healthy donors.(CSV)  Click here for additional data file
Genes (1099): ABCC9, ACADM, ACOT9, ACP5, ACTB, ACTG1, ACTR3, ADA2, ADD2, ADGRG3, ADNP, AHDC1, AHNAK, AIF1, ALAS1, ALDOA, ALKBH7, ALOX5AP, ALPL, AMD1, AMFR, ANAPC10, ANKDD1A, ANKRD37, ANXA1, ANXA11, ANXA2, ANXA3, ANXA5, APBB3, APOBEC3A, APOE, APOL6, APOOL, APRT, AREG, ARF6, ARFRP1, ARHGAP26, ARHGDIB, ARID3B, ARID5B, ARIH1, ARRDC3, ARRDC4, ASAH1, ASB3, ASGR2, ATAD2B, ATF5, ATG16L2, ATOX1, ATP1B1, ATP2B1, ATP5F1A, ATP5F1C, ATP5F1D, ATP5F1E, ATP5IF1, ATP5MC2, ATP5MC3, ATP5ME, ATP5MF, ATP5PD, ATP6V0C, ATP6V1F, ATXN1, AXL, B3GNT5, B4GALT5, BABAM2, BAG3, BAP1, BASP1, BBC3, BCAS2, BCL2A1, BCL2L13, BEST1, BHLHE40, BLOC1S6, BLTP3B, BLVRB, BMPR1B, BNIP3L, BRD2, BRI3, BROX, BST2, BTAF1, BTBD9, BTF3, BTG1, BTG2, BTG3, BTN3A2, BZW1, C16orf54, C19orf38, C1QB, C1orf56, C21orf91, C5AR1, C5orf15, CAAP1, CACNA1A, CACNB4, CADM1, CALHM6, CALM1, CALM2, CAPG, CAPN2, CASP3, CASP4, CBFB, CC2D2A, CCDC170, CCDC71L, CCL2, CCL3, CCL4L2, CCL7, CCL8, CCR1, CCRL2, CCT4, CD14, CD163, CD22, CD274, CD300E, CD302, CD37, CD40, CD44, CD47, CD48, CD53, CD55, CD63, CD68, CD74, CD83, CD99, CDA, CDC20B, CDC42EP3, CDK11A, CDK14, CDK16, CDK9, CDKN1A, CEBPB, CEBPD, CEP57, CES1, CFAP97, CFD, CGAS, CHCHD10, CHLSN, CHMP1B, CHMP4B, CIMAP1B, CLDN11, CLEC10A, CLEC12A, CLEC2D, CLEC4E, CLIC1, CLN3, CLTA, CLU, CMPK2, CMTM6, CMTM7, CNIH1, CNNM2, COL6A3, COMT, COPRS, CORO1A, COX17, COX4I1, COX5A, COX6A1, COX6C, COX7B, COXFA4L3, CPD, CPEB4, CSF1, CSF2RA, CSKMT, CSNK2B, CSPP1, CSRNP1, CST3, CST7, CSTA, CTDSPL, CTNNB1, CTSA, CTSB, CTSC, CTSD, CTSH, CTSL, CTSS, CXCL1, CXCL10, CXCL11, CXCL14, CXCL2, CXCL3, CXCL8, CXCL9, CXCR4, CXXC1, CXXC5, CYBA, CYBB, CYFIP1, CYP19A1, CYP4F3, CYRIB, CYSTM1, DAAM1, DAZAP1, DBNL, DCXR, DDB1, DDIT4, DDX3X, DDX42, DDX5, DDX60, DEDD2, DENND1B, DHX58, DLG1, DLGAP4, DMTF1, DMXL2, DNAJB1, DNAJB14, DNAJC8, DNMT3A, DOCK5, DPEP2, DPPA4, DPY30, DRAP1, DSE, DSTN, DTX3L, DUSP2, DUSP23, DUSP6, DYNC1LI1, DYNLT1, ECM1, EDN1, EEF1A1, EEF1B2, EEF1D, EEF1G, EEF2, EFNA5, EGR1, EGR3, EI24, EIF2AK2, EIF2S2, EIF3G, EIF3H, EIF3I, EIF3K, EIF4A3, ELL, ELN, EML4, EML6, EPSTI1, ERLIN2, ERO1A, ETNK1, ETS2, ETV3, EVI2A, EVI2B, EXOSC6, EYA1, F5, FAAP24, FADS1, FAM107B, FAM204A, FAM219A, FAS, FAU, FBXO33, FBXO7, FBXW7, FCGR1A, FCN1, FEM1A, FGF13, FGF23, FNDC3B, FNIP2, FNTA, FOLR3, FOS, FOSB, FOSL2, FOXP1, FPR2, FRAT2, FRK, FRY, FTH1, FTO, FUOM, FXYD5, FYTTD1, G0S2, GABARAP, GABARAPL1, GADD45B, GALM, GALNT6, GAPDH, GAPVD1, GBP1, GBP3, GBP4, GBP5, GCH1, GDI1, GDPGP1, GGNBP2, GLB1, GLIPR1, GLRX, GLUL, GM2A, GMFB, GNPTAB, GPCPD1, GPM6A, GPM6B, GPR183, GPR84, GPX4, GRAMD1A, GREM1, GRN, GSTK1, GSTO1, GSTP1, GTF2B, GUK1, GYPC, H1-0, H1-10, H1-2, H2AZ1, H2BC12, H2BC18, H2BC21, H4C3, HAPLN3, HAPSTR1, HCAR1, HCAR2, HCAR3, HCFC1R1, HDDC2, HEPACAM, HERC5, HERPUD1, HES4, HESX1, HIF1A, HIGD2A, HILPDA, HINT1, HIPK1, HLA-C, HLA-DMB, HLA-DPA1, HLA-DRA, HLA-DRB5, HM13, HMGB2, HMGCS1, HMGN3, HMOX1, HNRNPA2B1, HNRNPC, HNRNPDL, HNRNPH1, HNRNPLL, HNRNPU, HOPX, HRH1, HSD17B11, HSP90AA1, HSP90AB1, HSPA1A, HSPA1B, HSPA4, HSPA6, HSPA8, HSPA9, HSPB1, HSPE1, HSPH1, HYAL4, HYCC2, ID2, IDO1, IER2, IER3, IER5, IFI16, IFI27, IFI27L2, IFI35, IFI44, IFI44L, IFI6, IFIH1, IFIT1, IFIT2, IFIT3, IFITM1, IFITM2, IFITM3, IFRD1, IFT25, IGFLR1, IGSF6, IL1B, IL1RAP, IL1RN, IL27RA, IL4I1, IL6ST, IMPDH2, INF2, INSIG1, INSR, INTS6, IRAG2, IRF1, IRF2, IRF2BP2, IRF2BPL, IRF7, IRF8, IRS2, ISG15, ISG20, ITGAX, ITGB1, ITPR1, JAK2, JMJD1C, JOSD1, JOSD2, JUN, JUNB, JUND, KARS1, KAT6A, KAT7, KATNBL1, KBTBD7, KCNJ15, KCNJ2, KCNJ3, KIAA0040, KIAA0586, KIF5B, KIFC3, KLF10, KLF15, KLF2, KLF7, KLHL21, KLRD1, KPNA5, KPNB1, KRAS, LAIR1, LAMP3, LAP3, LAPTM4A, LBR, LCN2, LCP1, LDHA, LDHB, LEPROTL1, LGALS1, LGALS3, LGALS3BP, LGALS9, LHFPL2, LIF, LILRA5, LILRB1, LIMK2, LIN52, LIPA, LONRF3, LPAR4, LPAR6, LPIN1, LPIN3, LRRC69, LRRFIP1, LRRK2, LSM7, LSM8, LY6E, LY86, LYAR, LYPD2, LYSMD2, LYST, LYZ, M6PR, MACROH2A1, MAFB, MAFF, MAFG, MAL, MAP2K3, MAP3K2, MAP3K8, MAPK10, MARCKS, MARCKSL1, MBNL1, MBP, MCUB, MDM4, MEF2C, MGAT1, MGAT4A, MGLL, MICOS10, MIDN, MIF, MKNK2, MLLT11, MLLT3, MNDA, MOB3A, MOV10, MPG, MPP4, MRPL11, MRPL13, MRPS23, MRPS30, MT-ATP6, MT-ATP8, MT-CO1, MT-CO2, MT-CO3, MT-ND1, MT-ND3, MT-ND4, MT-ND4L, MT2A, MTA2, MTM1, MTSS1, MX1, MX2, MXD1, MYADM, MYL12A, MYO10, MYO15A, MYO1F, MZT2B, NABP1, NBPF14, NCALD, NCF1, NCF2, NCOA1, NCOA4, NCOA7, NCOR2, NDEL1, NDUFA12, NDUFAB1, NDUFAF3, NDUFB10, NDUFB4, NDUFS3, NECTIN2, NEDD1, NEDD4L, NEUROD1, NEUROD2, NEXN, NF1, NFAT5, NFE2, NFIB, NFKBIA, NFKBID, NFKBIZ, NGLY1, NIBAN1, NKG7, NME2, NME3, NMRK1, NOG, NONO, NOP53, NPC2, NR4A1, NRIP1, NRIP3, NSA2, NSMAF, NT5C2, NT5C3A, NUFIP2, NUP62, NXF1, OAS1, OAS2, OAS3, OASL, OAZ1, OCEL1, OGFRL1, OPHN1, OPTN, OR10H5, ORC2, OSM, OST4, OTOF, OXSR1, P2RX4, P2RX7, PA2G4, PABPC1, PAFAH1B2, PAK2, PAQR7, PAQR8, PARD6B, PARK7, PARP10, PARP12, PARP14, PARP9, PCBP1, PCBP2, PCDHA4, PCDHGA10, PCED1B, PDCD5, PDE2A, PDGFA, PEA15, PEAK3, PELI1, PFDN5, PGAM1, PGD, PGGT1B, PHACTR1, PHC3, PHF11, PI4K2B, PIAS2, PIGN, PIK3R1, PIM2, PKM, PKN2, PLA2G7, PLAU, PLAUR, PLEK, PLEKHA3, PLIN2, PLPP3, PLSCR1, PMAIP1, PML, PNP, PNRC1, POGZ, POLK, POLR2A, POLR2I, POLR2L, POMP, PPA1, PPARA, PPBP, PPDPF, PPIA, PPIB, PPIG, PPM1K, PPM1N, PPP1R10, PPP1R15A, PPP1R15B, PPP1R18, PPP4R2, PRDX1, PRKAA1, PROK2, PRPF18, PRPS2, PRRG3, PRRT2, PRXL2C, PSAP, PSMA4, PSMA7, PSMB10, PSMB6, PSMB8, PSMB9, PSMC5, PSMD1, PSME1, PSME2, PSTPIP1, PTBP1, PTGR3, PTGS2, PTMA, PTP4A1, PTPN1, PTPN11, PTPN6, PTPRC, PTPRN2, PURB, QTRT2, RAB11FIP1, RAB20, RAB5IF, RAC1, RACK1, RAD54L2, RAN, RAP2C, RAPGEF2, RASGEF1B, RASSF5, RBCK1, RBX1, RCBTB2, REEP3, RELB, RELT, RETN, REV1, RGPD5, RGS10, RGS16, RGS18, RGS2, RHOB, RHOG, RIGI, RIN2, RIPOR2, RIT1, RLF, RNASE2, RNASE6, RNASEK, RNF114, RNF166, RNF213, RO60, RPAP2, RPL10, RPL10A, RPL11, RPL12, RPL13, RPL13A, RPL14, RPL18, RPL18A, RPL19, RPL21, RPL22, RPL24, RPL27, RPL28, RPL29, RPL3, RPL30, RPL32, RPL35, RPL35A, RPL36, RPL36A, RPL36AL, RPL37, RPL37A, RPL38, RPL39, RPL4, RPL41, RPL5, RPL6, RPL7, RPL7A, RPL7L1, RPL8, RPL9, RPLP0, RPLP1, RPLP2, RPS11, RPS12, RPS13, RPS14, RPS15, RPS15A, RPS16, RPS18, RPS19, RPS21, RPS23, RPS24, RPS26, RPS27A, RPS28, RPS3, RPS3A, RPS4X, RPS5, RPS6, RPS7, RPS8, RPSA, RREB1, RSAD2, RTF2, RTN4, RUFY4, RWDD3, S100A10, S100A11, S100A12, S100A13, S100A4, S100P, SAFB2, SAMD9, SAMD9L, SAMHD1, SAMSN1, SAP25, SBNO2, SCAF11, SCAND1, SCARF1, SCD, SCYL3, SDAD1, SDC3, SEC11A, SEC22B, SELENOH, SELL, SENP7, SERF2, SERPING1, SERTAD2, SETDB1, SEZ6, SF3A1, SH2B2, SH3BGRL3, SHOX, SIGLEC1, SIK3, SIPA1L2, SIRPA, SLA, SLAMF7, SLC13A5, SLC20A1, SLC25A1, SLC25A6, SLC2A3, SLC36A4, SLC38A5, SLC44A1, SLC45A4, SLC6A6, SLC8A1, SLC9A8, SLFN12, SLITRK4, SMAD2, SMAD3, SMAD4, SMARCD3, SMCO4, SMDT1, SMG1, SNAPC2, SND1, SNRNP70, SNRPD1, SNRPD3, SNW1, SNX3, SOAT1, SOCS1, SOX11, SP100, SP140, SPART, SPATA4, SPCS3, SPEN, SPG7, SPINK1, SPPL3, SPRR2A, SPRR3, SQLE, SQSTM1, SRGAP1, SRGAP2, SRGN, SRP14, SRP9, SRPK2, SRRD, SRSF1, SRSF2, SRSF3, SRSF6, SRSF9, SSB, SSBP4, ST3GAL3, STAM2, STAT1, STAT2, STK4, STX4, STXBP2, SULT1A1, SYNCRIP, TACC2, TAGLN2, TALDO1, TAP1, TBC1D2, TBC1D7, TBCA, TCEAL4, TERF2IP, TFEB, TFEC, TGFBI, TGM2, THBS1, TIFA, TIGD5, TLE4, TMEM109, TMEM123, TMEM126B, TMEM140, TMEM154, TMEM167A, TMEM176A, TMEM176B, TMEM71, TMSB10, TMT1B, TNFAIP2, TNFAIP3, TNFAIP6, TNFSF10, TNFSF13B, TNIP3, TNRC6B, TNS3, TOB1, TOMM7, TOR1AIP2, TOR1B, TPI1, TRA2A, TRAFD1, TRAPPC2, TRIB1, TRIM13, TRIM21, TRIM22, TSC22D3, TTC28, TTC7B, TUBA1B, TUBA1C, TUBA4A, TUBB, TUBGCP2, TXNIP, TYMP, TYROBP, U2SURP, UBA1, UBA52, UBC, UBE2L3, UBE2L6, UBE2R2, UBE2W, UBL5, UBXN6, UCP2, UGGT1, UPP1, UQCC4, UQCRC1, UQCRQ, USF1, USF2, USP18, USP36, USP6NL, USP8, USP9X, UTRN, UXS1, UXT, VAMP5, VAMP8, VCAN, VEGFA, VIRMA, VLDLR, VPS36, WARS1, WDFY1, WDR37, XAF1, YAF2, YBX1, YPEL5, YWHAQ, YWHAZ, ZBP1, ZBTB20, ZC3H15, ZC3H4, ZC3HAV1, ZCCHC9, ZFAND5, ZFP36, ZFP36L1, ZFP36L2, ZNF121, ZNF217, ZNF28, ZNF280B, ZNF302, ZNF383, ZNF445, ZNF668, ZNF672, ZNF688, ZNF75D, ZNF791, ZNF891, ZNG1B
